Paper: PMC7318365
Source: Rummagene, which extracts columns of genes from supplementary tables. Genes are given as human symbols even where the study used another organism, and not in the table's order.

Column: 12864_2020_Article_6837.nxml--Protein_name
Caption: single protein, some are significantly higher acetylated and some are significantly lower acetylated (Table **3**)  Potentially essential proteins as acetylation targets for maintaining normal hepatic metabolismEHHADHHADHAACAT1MDH2GOT2CPS1HMGCS2
Genes (7): HADHA, EHHADH, MDH2, CPS1, GOT2, ACAT1, HMGCS2

Column: 12864_2020_6837_MOESM2_ESM.xlsx-Sheet1-Unnamed_7
Caption: proteins are both higher acetylated and/or lower acetylated at different positions (Table 1, Table **S1**)  Additional file 2: Table S1. List of differentially expressed acetylated proteins identified and quantified by the TMT analysis in the study
Genes (297): IQGAP2, DDT, DECR1, GCAT, PCTP, DBI, ATP5F1B, GUK1, P4HB, FN3KRP, RPS3A, HNRNPU, MYH9, SUCLG1, ACOX2, BCKDHA, ACAD11, IDH2, PYGL, ATP5F1A, TRAP1, PHB2, HSPB1, SLC2A2, PPIF, FKBP1A, CPOX, HSP90B1, GSTK1, FMO1, PCCB, PRKCSH, BCAP31, HNRNPA2B1, H3-3A, ADH6, GPD1, DHRS4, PDIA6, FMO3, EEF1G, ACOX1, HSPA5, ACSL1, DDX1, PPP2R1A, FH, ACSL5, PPM1G, GSTA3, ETNPPL, HAO2, ACP1, PPIB, PTPA, ATP5PF, ATP5F1E, SHMT2, CCT8, CFL1, CBR1, ACAT2, ADH5, ACADM, HSD17B10, RAN, EEF1A1, FTCD, ADSL, TST, VDAC3, SCP2, HSPA1A, GSTT1, ACAT1, DHTKD1, PCK2, SLC27A2, UQCRB, HSD17B11, VDAC2, PRDX6, DARS2, PPIA, ATP5PD, H2AZ2, PGM1, SIRT3, ACADL, PC, SLC25A6, SLC25A4, CAT, HAO1, ATP5PB, MYL12B, PSAT1, ACSS2, CCT7, PGK1, ACSM3, CYP2E1, ATP5PO, DHRS7, ACO2, ATP5IF1, S100A2, SEC61B, DPYS, IVD, GLUD1, ECH1, KYNU, CLYBL, SULT1A1, YWHAE, ACADVL, HMGCL, GART, CANX, COX4I1, CPS1, MMAB, MCCC1, GCSH, GSTM1, ACTG1, HAAO, ALDOB, ACAA1, TAGLN, PPA2, PHYH, ALAD, MMUT, ABAT, AKR1C3, UBA52, PARK7, ECI2, GATD3, CNDP2, GATM, NADK2, LMNB2, PLEC, EBP, SPTAN1, AKR1D1, SLC25A3, ECI1, MDH1, HADHB, C1QBP, UQCRC2, ACTN4, HIBCH, NDUFV1, SUCLG2, EHHADH, ACADS, GSR, FECH, RPS24, RGN, RPS5, PRDX3, UQCRC1, AKR1A1, MECR, CYP3A5, NIPSNAP3A, GLS2, ETHE1, PSMD1, ALDH1A1, HADH, AGMAT, TLN1, AK3, MIF, CCT5, ASGR2, PCCA, CYB5A, RPL13, LDHB, ARHGDIA, GSTA2, HSD17B13, NAXD, CES2, STOML2, RPL34, CROT, GOT2, RPL37, BPHL, FAHD1, GLDC, HIBADH, TKT, ALDH2, THOP1, DLD, MDH2, ASS1, EPHX1, HMGB1, SLC25A13, NIPSNAP1, IFIT5, AK2, IDI1, DBT, TPI1, CYB5R3, PDHB, GAPDH, CRAT, ADK, ANXA2, AIFM1, ACSM2A, DMGDH, THOC5, GSTM3, BHMT, ARPC4, DLST, ALDH1L2, TMT1B, LACTB, CTSZ, PRDX5, CISD1, HSD11B1, ETFB, ACAA2, AOX1, GLO1, ENO1, HPD, PSMA4, SLC25A11, HGD, HINT2, SNRPA, ANXA4, DNAJC12, PDIA4, FABP1, EP300, ALDH6A1, SQOR, AGL, HMGCS2, ACSS3, CS, LACTB2, ATP5MJ, HSPA9, NSDHL, AFG3L2, UGT1A1, NME2, GBA3, NNT, HADHA, COX7A2L, GSTM2, ACAD10, CALR, CES1, ACO1, MAOB, VDAC1, MTHFD1, GDI2, GLYAT, ALDH1L1, HSPE1, DNAJA3, HDHD3, ANXA5, RPN1, CBR4, ANXA6, LMAN1, AHCY, SOD1, PGM2, BLVRB, ALDH4A1, PMPCA, GSTM4, TM7SF2
